Paper: PMC10160548 (part 2 of 2)
Gene lists read by software from the paper's tables and supplementary files (Rummagene). Names were converted to human gene symbols, whatever the organism studied; row order is not kept.

Column: supplementary_table_1.xlsx-Common_DEGs_Saudi_NAE-Unnamed_1
Caption: Table S1. List of DEGs from the comparison 47,XXY versus 46,XY in Saudi and ENA iPSCs. The interaction analysis is reported in the sheet ‘Significant_genes_interaction’
Genes (722): ATG10 PLEKHH3 TJP2 AKR1C3 SULF1 SLC44A5 SCUBE1 HIPK2 SETMAR VPS37B CAPS2 RBM46 ZNF66 FAM169A TRPM4 PDE2A SMN2 FUT2 SYT16 GPR153 MBNL3 CEP85L LMO7 DAPK2 RELB ZNF738 C11orf71 LPL ARHGAP11A PHC2 ADGRG5 TBC1D2 CHST11 GRIK3 INPP4B SCN5A SPN DRC8 GPR78 B3GALT9 ACSS2 FAM124B C1orf116 PPP2R2B SPP1 SATB2 SLC39A1 PCDH11Y MYL7 LTBR PNMA3 HLA-DPB1 PTPN5 OTOF TBC1D26 RGS5 LGALS8 SMIM24 KCNS1 TMC5 SLC7A8 ZFP36 PLEKHG1 ITGB4 XG PPARA PEG3 SLC18B1 NIPA1 CD19 PET100 SPART ZNF585B TADA2A SOD3 POLR3B CSRNP3 PPARGC1A CCL28 TTN SPPL2A ASMTL MYBPC2 CNRIP1 TMEM63A CUX2 NCCRP1 NBPF10 DNAAF11 RSPO4 LRRC4 HLA-DQB1 ENOSF1 PRICKLE1 NKX1-2 CYBRD1 FSIP2 CENPV CCHCR1 HCN2 C19orf85 RBM11 ARHGAP25 HCLS1 C3orf62 PNMA2 CADPS2 HTR1A TNS2 KLK5 AGAP2 SNRNP25 SOHLH2 GPC6 IGSF5 TCF19 CD58 PLEKHA2 ARNT2 CCDC169 ACOT1 NTN1 KIF6 EPPK1 SLC16A14 MUC12 SHISA9 TRAK2 FAM90A1 RIPPLY3 SLC34A2 OLFML3 NRXN1 POTEF NXPH2 ARL16 TTC21A ZNF521 TYW1B RBMS3 MGMT IQSEC2 NAT9 APLF PNMA8B SLC3A2 HES1 PCGF3 POMZP3 PCDHA11 ZNF415 ZNF792 TRHDE MSS51 ZNF320 SLC27A2 PUDP HYDIN BKGD KCNE3 GFOD1 SUSD5 BRICD5 DYDC2 DTWD1 CDKN1A TMEM253 FMOD PIMREG LASP1NB SHISA4 FLNC PRTFDC1 EDA2R COL4A4 RETSAT SEPSECS SMC2 C5orf34 EIF5 CRYAB STAG3 CA8 HERC3 DNAH5 PHOSPHO2 LAMA2 CACNA1G GBGT1 BMP1 USP18 RHEBL1 KDM5D NRG3 EDIL3 GATD3 RPL9 RNF152 CXCL16 P2RY1 NBPF8 TBC1D32 PTPRB SAXO4 RYR2 KATNAL2 RAPGEF4 PRDX5 CCDC88B TRIM5 COL22A1 SLC16A12 NPIPB15 WDR35 CCZ1B SHC3 GUCA1B MYOM1 DDB2 PCDHA3 COL14A1 C1QTNF12 NETO2 SH3BP1 ASNS ARPC5 PWP2 RBM14 GTPBP8 LRRC55 THNSL2 TTLL7 FJX1 ANKEF1 DUSP2 SCGB3A2 CFAP418 ETAA1 U2AF1L4 ACVR1C CHMP4C LPIN1 FABP7 NPHS1 GRHL1 TEC LRRC34 SLC7A5 KLF13 HDX YJEFN3 MAGI2 KCNC3 VSTM4 HYLS1 PIWIL2 EGR1 ZNF836 CLGN KLHDC9 AXL ICOSLG GTPBP6 RNF182 BRME1 KCNJ6 RNF187 ZC3H4 OSMR TP53I11 BAG2 PRSS21 HMBOX1 RIPOR1 SEC31B KLF11 PLA2G7 KIAA1217 RPL12 LHFPL1 ANOS1 PPP2R3C GDF3 IRF2 NANOG WDR17 LINGO2 TUBGCP5 ZIC5 MTLN RAD52 ABCA1 HIVEP2 LCMT2 MXRA5 FBXO36 STXBP6 SRGAP3 APOBEC3H IL11 LEFTY2 CACNA1I CASTOR2 CALB1 MRPL23 MYOCD OVOL1 ETS1 DNAJA1 SCML1 SYT3 CACNA1C ZXDA MAPK12 P3H2 RIPK1 SEC31A DORIP1 ATP2C2 RIPK4 A2ML1 TUNAR STK32B NCR3LG1 SULT1A1 GABRA2 REEP4 TRDN PSMB5 SMAD3 AOPEP CCDC74A NEURL1 TSHZ3 CIB1 FOXN3 GNB3 PCDH10 MACROH2A2 MARCHF4 GOLGA6L10 IKZF1 AJAP1 TENM1 THNSL1 ACSS1 SFMBT2 ZNF718 C1orf198 HYPK ADCY9 SERPINE1 TMEM145 WDR72 DNHD1 FBXW12 SIRT4 BOLA1 PRRT2 PLPP2 HSPH1 CCDC74B TMEM151B SCARF2 CCND2 NUDT8 METTL27 CASP8 KIRREL2 NAP1L3 CSMD1 FAM114A2 CABLES1 RNF157 MYCBP2 NEIL1 DERL3 NEB DDX52 GLYATL1 MT1H PJA2 SCN9A KLKB1 KIT HHLA1 CES1 NBPF14 CRACR2A ARRB1 CD99 ENTPD2 HS3ST4 KCNMA1 MUC3A ACTG2 KIF17 FOS GKAP1 TOR1AIP1 CCDC141 TBC1D30 AIMP2 ICAM1 TNFRSF10C GPAT2 NNT CAV2 SORBS2 XDH ZNF572 BCHE LOC400499 KIF24 IRX2 FMN1 GPRIN2 NBPF15 TANC2 PDE9A ERVH48-1 USH1G RGS6 NEDD4 FXYD5 PRKAB1 HLA-A APOBEC3G SUSD6 CACNG4 ARAP2 ZNF581 XKR7 FBLN5 CCDC125 DLL3 LDAF1 TMEM169 DDR2 UHMK1 LONRF2 CENPH AK3 SHISA7 WRAP73 ELAVL4 HIP1R TCAF1 THY1 CD82 NUDT18 CLBA1 ICAM3 GLYCTK ID2 PRMT6 RAG1 PARM1 PIP4P2 SCOC DRP2 ERMARD RFTN2 TMEM132D TLCD3A NEXN NAE1 ADAMTS17 MYO18B SLCO1A2 ZNF214 UNC80 SVOPL PLPPR4 HMX2 TMC8 ZNF124 MICA HPSE ESRRB HSD17B6 GUCY2C RBM45 PTPRT SUCLA2 CSNK2B DPP10 JAK2 ZNF462 GRPR DPPA2 RNF169 FGF19 MAP2 GDPD3 ITPRID1 ARHGEF5 PABPC4L PYGM NANP PRDM14 YTHDC2 HPCAL4 SLC6A16 MT1G CIMAP3 HUNK SLC8A3 PRPH2 RLN2 VWCE PTPRN2 ZNF268 GDA RAB17 FAT3 TNC ABHD12B PCK2 LCP1 ARMC2 RMI1 AKAP17A MMP14 NR4A2 MMP9 GRIN2B ALDH16A1 TDRP GAL FAM86B1 FHIP2B FOSL1 NFKBID CRTC1 SIPA1L2 ARHGAP8 ATP12A GNA14 SLC41A2 PI15 IGFBPL1 STX1A MIS18BP1 CEACAM1 NPTX1 EPHA6 TMEM121B TUBB2A PSMG1 KCNJ2 GGT1 UCKL1 ERG POLR3C SORCS1 TMEM101 PRSS53 KDM8 FRRS1L SEMA3C GPR157 GINS3 SLFN11 CAPNS1 ZNF333 LMO4 HENMT1 COL21A1 SDK1 ZNF641 KHDRBS2 TFPI SLITRK3 POU3F1 CORO1A PDE4B FRA10AC1 SYT17 ALG10 ZNF367 VWDE CPXM1 TXNIP MLKL NPIPB11 GIN1 ZFP36L2 GTF2H2 AKT1 VIPR1 ADGRG1 IFITM3 LGALS1 DENND4A ODC1 FAHD2B NHSL1 MCEE NMRK1 UCMA HACD1 DND1 RWDD2B LNX1 OVGP1 OAS3 DDX25 NNAT APCDD1L NIPSNAP3A SLC16A10 AHI1 ZMAT3 ALCAM QPCT ALG12 ARL4C HLA-C EXPH5 TMEM163 VAT1L CHAC1 INPP5F CPNE1 VWC2 TUBG2 CD200 NRXN3 IGFBP3 SLC44A3 EHHADH PCDHGA6 SHISA6 PCDHGB5 ZDHHC15 CDHR1 SLC60A2 SH2D3C TOMM5 VWA2 LGALS3BP ACTR10 RBM12 SYNGAP1 WDR27 COA6 DYNC1I1 CDK2AP1 COLEC11 HNMT RCCD1 ATP10B PLAUR WDPCP HBS1L EIF3C TRIM22 ADORA1 TCEAL5 TNFAIP2 ALS2CL UNC5C NKAIN4 DNAH1 MGAT5B SKA3 MT1X NAPEPLD MORC4 CXCL12 NETO1 CEP15 SUSD4 RNF217 GLDC LRRK1 VWA5B1 PSMB8 HMCN2 PPP1R18 CHGB KCP CHPF2 DZIP1L ZBTB42 ANTXR2 KITLG MMP24 LEFTY1 SLC9A8 TESK2 PABPC5 MCF2L AP1S2 SETD9 MEIS3 RPS6KL1 TRIM25 CPNE4 MMP16 DSC3 GPM6B SLC25A6 DPEP3 CDH8 EGFLAM TGFB1 HMGN2 NTRK3 PRKCA LYPLAL1 GEN1 LRRC49 ZDHHC19 ETNK1 MAP1B JADE2 CALCB PCDH11X SYT7 CCDC32

Column: supplementary_table_1.xlsx-Common_DEGs_Saudi_NAE-Unnamed_2
Caption: Table S1. List of DEGs from the comparison 47,XXY versus 46,XY in Saudi and ENA iPSCs. The interaction analysis is reported in the sheet ‘Significant_genes_interaction’
Genes (724): RAB17 TRDN NRXN1 ICAM1 RNF182 SEMA3C PCDHGB5 SLC25A6 LCMT2 SUCLA2 HCLS1 BRME1 ACOT1 VWA5B1 GPRIN2 SULF1 LRRC4 ETAA1 HHLA1 CD200 HENMT1 INPP5F ATP10B EPPK1 PLEKHA2 NXPH2 MEIS3 SHISA6 ENTPD2 LTBR SLC41A2 PLA2G7 CENPV SCML1 CHGB ID2 DND1 DUSP2 PLPPR4 FXYD5 TCEAL5 POU3F1 TUBG2 PCDH10 GDPD3 NEDD4 PPP1R18 SEC31B ARMC2 DNAJA1 TRIM22 HUNK ACVR1C ELAVL4 CCL28 MORC4 FAT3 MCF2L POMZP3 ACSS2 PSMB5 QPCT CACNA1G KIT ZNF836 NBPF15 YJEFN3 PUDP PRSS21 RNF152 PLEKHG1 SLC34A2 TNFRSF10C TJP2 COLEC11 CACNA1C NIPA1 HMCN2 RMI1 CCDC141 DZIP1L DORIP1 LEFTY1 FOSL1 CABLES1 HIPK2 PHOSPHO2 TNFAIP2 LRRK1 MYO18B MUC3A TRIM25 KLKB1 CSNK2B ENOSF1 CEACAM1 CACNA1I NEURL1 IGFBP3 MYOCD NEXN KCNMA1 KLK5 TGFB1 CXCL16 SATB2 ADORA1 NETO1 SDK1 EIF3C PSMB8 RBM46 LINGO2 UHMK1 SLC16A12 RSPO4 HSD17B6 HACD1 ICOSLG MAP1B HYLS1 HLA-C CCDC169 SYT17 SULT1A1 NPIPB11 HPSE PRPH2 KLF13 TLCD3A NANOG IGFBPL1 HSPH1 SHC3 KCNJ2 CIB1 CHMP4C CD99 LASP1NB DSC3 B3GALT9 FBXW12 PABPC4L KATNAL2 REEP4 EGFLAM FBXO36 VWC2 RFLNA PPP2R3C TMC8 ASMTL MMP16 CA8 SLCO1A2 GDF3 C3orf62 BAG2 JADE2 NIPSNAP3A SPART PI15 MICA TANC2 DNAH1 ARL4C PRKAB1 PRDX5 LYPLAL1 NUDT8 JAK2 GRHL1 IQSEC2 GPM6B GRPR POLR3B LRRC34 SCOC MIS18BP1 LGALS8 TUNAR NETO2 GRIN2B RGS6 ICAM3 KCP C11orf71 GUCA1B ABHD12B ESRRB SLFN11 CCDC74A LCP1 ARL16 CCDC125 SHISA4 DNHD1 GFOD1 UCKL1 BMP1 IFITM3 TSHZ3 PPARGC1A P3H2 UCMA DYDC2 ETS1 PJA2 GOLGA6L10 TMC5 LGALS1 SORBS2 NR4A2 STAG3 SEC31A NANP ZXDA HDX MYCBP2 TNS2 CENPH AKAP17A TOMM5 ACTR10 ETNK1 VWDE BKGD RHEBL1 DERL3 HYDIN KIF17 SLC39A1 RAPGEF4 GPR78 EIF5 THNSL2 PLAUR ZFP36L2 SLC27A2 ABCA1 SUSD6 OLFML3 KCNC3 SLC44A3 FUT2 DNAH5 LONRF2 CASTOR2 AP1S2 LEFTY2 OSMR KDM8 ZBTB42 MYBPC2 SLC3A2 METTL27 CAV2 ZNF792 ITPRID1 OVOL1 CRACR2A TRPM4 FJX1 EGR1 NMRK1 ZNF320 RBM45 NRXN3 GTPBP8 ARPC5 KHDRBS2 NCOR2 SFMBT2 TBC1D26 GUCY2C RIPK1 HS3ST4 CADPS2 CNRIP1 HMGN2 RPL12 SOHLH2 POLR3C RBM14 AOPEP SCUBE1 RBM11 PIWIL2 TADA2A ARRB1 CHPF2 SETD9 WRAP73 CAPNS1 SH3BP1 ATG10 DPEP3 COL4A4 CCDC32 PRSS53 SHISA7 NAP1L3 ALG10 PTPN5 P2RY1 MGAT5B ZNF572 CXCL12 SKA3 NCR3LG1 MGMT WDPCP CUX2 YTHDC2 WDR27 SLC16A14 FMN1 MYL7 IKZF1 ZNF214 SUSD4 KIAA1217 TYW1B GTPBP6 MTLN ACTG2 ITGB4 ZNF268 SAXO4 PCK2 BCHE RNF187 SLC44A5 LPIN1 STK32B APLF PPARA CCND2 TUBGCP5 CPNE4 RPL9 RIPK4 TBC1D2 GPR153 KCNE3 BOLA1 PRRT2 HERC3 DDX25 EDA2R SUSD5 ARNT2 VAT1L CES1 STXBP6 ZC3H4 ADCY9 VWCE KCNJ6 CALCB ATP12A USH1G A2ML1 VIPR1 GBGT1 ADGRG5 ARHGAP11A MAP2 XDH CSMD1 MT-ND5 LRRC49 TOR1AIP1 NPHS1 GABRA2 FSIP2 TXNIP NBPF10 KIF6 PTPRT HMX2 NBPF8 AIMP2 HMBOX1 TESK2 ZNF367 FAM169A FAHD2B MXRA5 PRICKLE1 EDIL3 MARCHF4 CIMAP3 CALB1 ZNF738 PCDH11X PCDH11Y PEG3 SHISA9 NPTX1 KLHDC9 PRKCA AK3 SMIM24 RCCD1 ALDH16A1 KDM5D CPXM1 PLPP2 C1orf116 NKAIN4 WDR17 CDHR1 KITLG RBMS3 NBPF14 TMEM169 COL22A1 NRG3 SORCS1 SLC7A5 ZDHHC15 IL11 RBM12 ZNF462 MMP24 CCHCR1 RAD52 IGSF5 TMEM121B DDR2 GPC6 XG DLL3 ZIC5 PTPRN2 DPP10 ACSS1 SLC7A8 FRA10AC1 ZNF333 FGF19 FMOD TRIM5 TMEM151B PIP4P2 PRTFDC1 GAL ERMARD PCGF3 SMC2 MT1H SYT16 SYT3 PSMG1 CACNG4 RGS5 PTPRB NEIL1 TP53I11 HIP1R LAMA2 ZNF415 NKX1-2 KIRREL2 HYPK HLA-DQB1 CSRNP3 C1QTNF12 FAM90A1 COL21A1 ZNF124 ASNS MT1X RIPOR1 SETMAR SPPL2A AXL C5orf34 ZNF581 PARM1 NNT CCDC74B RPS6KL1 VSTM4 SLC6A16 CRTC1 HNMT VPS37B HLA-A MMP14 OVGP1 PNMA3 TBC1D30 FAM114A2 USP18 HPCAL4 NNAT RNF217 FAM86B1 C19orf85 ADAMTS17 SCN9A GINS3 ALCAM MMP9 PCDHGA6 GLYCTK APOBEC3G MAPK12 TENM1 SVOPL ANOS1 TMEM63A ODC1 GEN1 SPP1 HIVEP2 GRIK3 AJAP1 SYT7 DRC8 TUBB2A APOBEC3H EXPH5 SLC60A2 ADGRG1 SIRT4 TRAK2 TEC CRYAB CDKN1A LHFPL1 RLN2 SLC8A3 TFPI ARHGAP8 SMAD3 MACROH2A2 TTLL7 XKR7 MSS51 GPAT2 SLC18B1 SLITRK3 PHC2 KCNS1 UNC80 THY1 ZMAT3 FOS NAPEPLD PDE4B CAPS2 CCDC88B SOD3 THNSL1 GPR157 DYNC1I1 EHHADH ZDHHC19 PDE9A MUC12 TTN PNMA2 SERPINE1 GIN1 OTOF RAG1 AKT1 FOXN3 DAPK2 SH2D3C ERVH48-1 IRF2 TCF19 PWP2 CEP85L ZNF641 TMEM163 ZNF718 RYR2 CD58 ZNF521 SCN5A VWA2 SIPA1L2 ARAP2 BRICD5 SCGB3A2 STX1A SNRNP25 LNX1 FHIP2B MLKL PET100 ZNF66 U2AF1L4 CD19 CYBRD1 PIMREG KIF24 GTF2H2 TNC IRX2 TMEM132D GNB3 TTC21A RWDD2B CD82 FBLN5 WDR72 GLYATL1 AHI1 PRMT6 DTWD1 FABP7 HBS1L TMEM253 CDH8 CPNE1 MAGI2 DNAAF11 ALG12 RFTN2 RIPPLY3 HLA-DPB1 OAS3 RPSA2 SYNGAP1 DDB2 WDR35 ZNF585B PLEKHH3 FRRS1L NTRK3 NEB LMO7 CLBA1 HCN2 KLF11 PDE2A LMO4 RNF169 INPP4B LPL CCZ1B TMEM145 NAE1 PNMA8B PYGM PPP2R2B CLGN GATD3 LDAF1 GKAP1 COL14A1 GNA14 ANTXR2 CORO1A APCDD1L HES1 PCDHA11 TDRP SEPSECS MT1G MCEE SCARF2 RELB TRHDE NTN1 CHAC1 RETSAT NAT9 PCDHA3 DENND4A ALS2CL NHSL1 DRP2 NFKBID TCAF1 SPN POTEF HTR1A CDK2AP1 CFAP418 NUDT18 RNF157 MBNL3 SRGAP3 SLC9A8 FAM124B PRDM14 C1orf198 DDX52 ZFP36 NPIPB15 COA6 CEP15 PABPC5 NCCRP1 LGALS3BP TMEM101 GLDC FLNC SLC16A10 EPHA6 MYOM1 SMN2 AGAP2 GGT1 AKR1C3 ANKEF1 LRRC55 CHST11 UNC5C DPPA2 ARHGEF5 ARHGAP25 CASP8 GDA ATP2C2 TBC1D32 ERG

Column: supplementary_table_1.xlsx-Common_DEGs_Saudi_NAE_Xlink-Unnamed_1; supplementary_table_1.xlsx-Common_DEGs_Saudi_NAE_Xlink-Unnamed_2
Caption: Table S1. List of DEGs from the comparison 47,XXY versus 46,XY in Saudi and ENA iPSCs. The interaction analysis is reported in the sheet ‘Significant_genes_interaction’
Genes (28): NAP1L3 CD99 TCEAL5 MORC4 AKAP17A GPM6B ASMTL DRP2 EDA2R AP1S2 GRPR SLC25A6 MXRA5 IQSEC2 GTPBP6 XG ZXDA SCML1 PCDH11X TENM1 ANOS1 LHFPL1 PNMA3 PUDP MBNL3 ZDHHC15 PABPC5 HDX

Column: supplementary_table_1.xlsx-Significant_genes_interaction-Unnamed_1
Caption: Table S1. List of DEGs from the comparison 47,XXY versus 46,XY in Saudi and ENA iPSCs. The interaction analysis is reported in the sheet ‘Significant_genes_interaction’
Genes (133): CXCL16 EDIL3 SHISA9 ACOT1 PTPRT GOLGA6L10 OAS3 PCDH10 THNSL2 CAV2 CEACAM1 ZNF718 PLEKHA2 SULF1 DZIP1L PPARA MT1X SLFN11 HHLA1 ABHD12B TNFRSF10C ZNF836 CD19 POTEF PDE9A PIWIL2 C19orf85 PTPRB GATD3 DYNC1I1 DND1 KIF6 PWP2 LRRK1 MT1G YJEFN3 PCDHA11 OVOL1 SCGB3A2 GDF3 TRHDE EGFLAM APOBEC3H GNB3 DAPK2 ABCA1 TRDN MTLN SLC41A2 HLA-DPB1 TRIM22 ALDH16A1 FMOD MYBPC2 PPARGC1A MXRA5 GUCY2C U2AF1L4 PHC2 LTBR ICAM1 GNA14 CCDC169 DPP10 COL4A4 KLKB1 QPCT LASP1NB CES1 IRX2 CDKN1A SHISA6 COLEC11 NPIPB11 ZBTB42 SCN9A IQSEC2 APOBEC3G IFITM3 FOSL1 DORIP1 PRSS21 LINGO2 OTOF GPAT2 CHMP4C SDK1 ACSS1 SOHLH2 SHISA4 SMN2 LRRC55 KLF13 FAM90A1 MT1H NR4A2 GGT1 SORCS1 SORBS2 HLA-C CPXM1 OLFML3 KCP CACNA1C ASNS PHOSPHO2 POMZP3 ARRB1 KATNAL2 ARHGEF5 HMCN2 NRXN3 TEC VWDE CENPH NUDT18 RAD52 ITPRID1 WDR72 GABRA2 TNC NRG3 RGS6 PEG3 SPART CDH8 NPTX1 GRPR SLC44A5 TCF19 PARM1 MUC12 ALG10

Column: supplementary_table_1.xlsx-Significant_genes_interaction-Unnamed_7
Caption: Table S1. List of DEGs from the comparison 47,XXY versus 46,XY in Saudi and ENA iPSCs. The interaction analysis is reported in the sheet ‘Significant_genes_interaction’
Genes (135): TEC TNFRSF10C THNSL2 MT1H ACSS1 MYBPC2 ALG10 MT1G NUDT18 ASNS DAPK2 SLC41A2 LASP1NB DND1 GOLGA6L10 SLFN11 APOBEC3G KIF6 POTEF SMN2 TRIM22 OLFML3 PIWIL2 ZNF836 ARHGEF5 SLC44A5 NRXN3 MUC12 IFITM3 TRHDE SHISA6 PCDH10 SCN9A ACOT1 HHLA1 COL4A4 ABHD12B PTPRB YJEFN3 PARM1 OAS3 RGS6 CXCL16 MXRA5 SCGB3A2 TNC SOHLH2 OVOL1 PCDHA11 PLEKHA2 LRRC55 SDK1 EGFLAM SHISA9 MT1X GNB3 SORBS2 PDE9A ZNF718 NCOR2 C19orf85 CDKN1A VWDE PEG3 LTBR PHC2 PPARGC1A NRG3 SPART IQSEC2 NPIPB11 ABCA1 ICAM1 KLKB1 DZIP1L U2AF1L4 ZBTB42 ARRB1 DPP10 GUCY2C KCP CES1 CD19 CAV2 TRDN HLA-DPB1 OTOF GDF3 PTPRT FOSL1 GGT1 SORCS1 LINGO2 GATD3 RPSA2 MTLN EDIL3 APOBEC3H HMCN2 KLF13 FMOD TCF19 COLEC11 NR4A2 PRSS21 PHOSPHO2 CACNA1C FAM90A1 CENPH GNA14 ITPRID1 CHMP4C HLA-C SHISA4 WDR72 KATNAL2 ALDH16A1 QPCT NPTX1 LRRK1 PWP2 RAD52 PPARA CCDC169 SULF1 DORIP1 IRX2 CPXM1 CEACAM1 GPAT2 CDH8 POMZP3 GABRA2 GRPR DYNC1I1
